Paper: PMC7498599 (part 11 of 24)
Source: Rummagene, which extracts columns of genes from supplementary tables. Genes are given as human symbols even where the study used another organism, and not in the table's order.

Column: 41467_2020_18508_MOESM11_ESM.xlsx-4cell_NFY-Unnamed_3
Caption: they translocate into the nucleus at the early 1-cell stage in mice39 and the 4-to-**8**  Supplementary Data 8
Genes (1501): AARS1, AASDHPPT, ABCB1, ABCB6, ABCB8, ABCG1, ABHD12, ABHD17B, ABHD6, ABI3, ABTB2, ACACA, ACACB, ACAD10, ACAP2, ACAT2, ACBD7, ACSL3, ACTA2, ACTL6A, ACTN3, ACTR1A, ACTR3B, ACTR3C, ACTR8, ADAM9, ADAMTS17, ADAMTSL1, ADIPOR1, ADISSP, ADK, ADRM1, AGBL5, AIP, AIRIM, AK2, AKR1B1, AKR1E2, AKT1S1, ALDH16A1, ALDH4A1, ALDH6A1, ALG3, ALKBH2, AMER1, AMMECR1L, ANAPC15, ANKRD12, ANKRD16, ANKRD27, ANKRD39, ANKS3, ANP32A, ANP32D, AP1S2, AP2A1, AP3M1, AP3M2, AP4B1, APLP2, APOO, APPL1, AQP4, ARAF, ARC, ARFGAP2, ARG2, ARHGAP11A, ARHGAP11B, ARHGAP21, ARHGAP26, ARHGAP29, ARHGAP33, ARHGAP5, ARHGEF10, ARHGEF5, ARID4A, ARID4B, ARL16, ARL17A, ARL17B, ARL2BP, ARL4A, ARL4D, ARL6IP6, ARNT, ARPC5, ARRDC1, ARRDC4, ASF1A, ASF1B, ASPHD1, ASPM, ATF4, ATF7IP2, ATG10, ATP1A3, ATP2A2, ATP2B1, ATP5MK, ATP6AP1, ATP6V0A1, ATP8B3, ATPAF2, ATXN2L, AURKAIP1, AURKB, AURKC, AZIN2, B3GNT2, B4GALNT4, B4GALT6, BAALC, BABAM1, BAD, BAHD1, BAIAP2, BCAS3, BCKDHB, BCL2L1, BCL7B, BEND5, BEND6, BFAR, BICC1, BIVM, BIVM-ERCC5, BLOC1S1, BLOC1S3, BLVRA, BMAL1, BMP8A, BMP8B, BMS1, BNIP3L, BORA, BORCS6, BPGM, BRAP, BRCC3, BRD2, BRD8, BRIP1, BRMS1L, BRPF3, BRWD1, BST2, BUB1, BUD23, C22orf39, C2orf42, C3orf18, C9orf85, CABIN1, CACNA1G, CACNG3, CADM1, CALM2, CAMTA1, CARHSP1, CASP2, CASZ1, CAT, CATSPER2, CAVIN1, CAVIN3, CBX2, CBX8, CCDC146, CCDC186, CCDC191, CCDC32, CCDC34, CCDC60, CCDC61, CCDC66, CCDC89, CCDC92, CCNA1, CCNA2, CCNB1, CCNF, CCNG2, CCNJ, CCNYL1, CCT6B, CCT7, CD164, CD40, CD44, CDC123, CDC23, CDC25A, CDC42BPG, CDC45, CDC6, CDCA2, CDCA8, CDH1, CDH18, CDH2, CDH3, CDH6, CDK1, CDK16, CDKL5, CDKN2D, CDNF, CDS2, CENPA, CENPF, CENPI, CENPK, CENPM, CEP131, CEP20, CEP44, CEP57, CEP68, CEP85, CEP89, CERS6, CETN2, CFAP119, CFAP161, CFAP276, CFAP36, CFAP410, CFAP43, CGRRF1, CHAC1, CHAMP1, CHCHD3, CHD6, CHEK2, CHKB, CHRNA3, CHST7, CHTF18, CIART, CIRBP, CISH, CITED4, CKAP2, CKAP5, CKLF, CKS2, CLEC16A, CLIC6, CLPTM1, CLSPN, CLTA, CLXN, CMC4, CNBP, CNEP1R1, CNN3, CNNM2, CNOT1, CNOT3, CNPY3, COBLL1, COL1A2, COPZ1, COQ10B, COQ6, COQ8A, COQ8B, CORO7, CORO7-PAM16, COX14, COX6B2, COX8A, CPNE3, CPT1A, CRAMP1, CRB3, CREB3L2, CREB3L4, CREBRF, CREG1, CRELD1, CRIPT, CRY1, CRYZL1, CSKMT, CTBP2, CTDSP2, CTH, CTNNBIP1, CTNNBL1, CTNS, CTPS1, CTSB, CTSV, CTTNBP2NL, CTU2, CUL3, CUTA, CXorf58, CYB5B, CYB5R5, CYP24A1, CYP2R1, CYP2U1, CYP39A1, CYRIA, DALRD3, DBN1, DBX1, DCAF1, DCAF11, DCAF4, DCAF4L2, DCAF7, DCBLD2, DCLRE1C, DCP2, DCTN3, DCTN5, DCXR, DDA1, DDB2, DDT, DDTL, DDX25, DDX41, DDX49, DDX55, DDX6, DENND2C, DEPDC1, DERL2, DERL3, DEXI, DGAT1, DGCR2, DHCR7, DHDH, DHRS7B, DHX34, DHX38, DIAPH3, DIDO1, DIMT1, DKC1, DLG3, DLGAP5, DLX1, DMAC2, DMRT2, DMRTA2, DMRTC2, DNAAF8, DNAAF9, DNAH9, DNAI3, DNAJB1, DNAJB11, DNAJB5, DNAJC27, DNAJC30, DNM2, DNMT1, DNMT3B, DOCK4, DOHH, DOLPP1, DPF1, DPP9, DPY19L3, DRC3, DRD4, DSTN, DTL, DUSP19, DXO, DYNLL2, DYNLT2, DYRK1B, E2F8, EBAG9, EBP, ECSIT, ECT2, EDEM1, EEF1AKMT4, EEIG1, EFCAB11, EFNB2, EGLN1, EGR1, EHBP1, EHD4, EIF2AK3, ELAVL1, ELAVL3, ELF2, ELL3, ELOVL3, ELP3, EMC9, ENC1, ENDOG, ENO1, ENOPH1, ENOSF1, ENPP4, ENSA, ENTPD7, EPHA7, EPHB6, EPHX3, EPM2AIP1, EPOP, ERCC2, ERG28, ERI3, ERMARD, ETAA1, ETF1, ETFA, ETV4, ETV5, EXOSC1, EXOSC3, EYA3, EZHIP, F11R, F8A1, F8A2, F8A3, FAAP24, FABP5, FAHD1, FAM110A, FAM117A, FAM117B, FAM161B, FAM162A, FAM174B, FAM174C, FAM185A, FAM204A, FAM216A, FAM3C, FAM76B, FAR1, FASN, FASTKD3, FBXL20, FBXO11, FBXO5, FBXO8, FDFT1, FDPS, FDXR, FECH, FGD6, FGF4, FGFR2, FGGY, FIBP, FICD, FIS1, FKBP14, FKBP1B, FKBP4, FKBP8, FLVCR1, FLYWCH1, FLYWCH2, FNBP4, FNIP2, FOXJ1, FOXRED1, FPGS, FRMD5, FRMD8, FSTL1, FTL, FUZ, G3BP1, G3BP2, GABRG1, GALNT17, GALNT2, GAN, GANAB, GART, GAS2L3, GATA2, GATAD2A, GBF1, GBX2, GCDH, GCM1, GDE1, GDF11, GDPD5, GET1-SH3BGR, GET4, GGCT, GGNBP2, GGPS1, GHITM, GID4, GID8, GINM1, GINS4, GLB1L, GLCCI1, GLIS1, GLO1, GLRX5, GLUL, GMPPB, GNAI2, GNB2, GNGT2, GNS, GOLPH3L, GORAB, GOT1, GOT2, GPN3, GPR108, GPR137, GPR176, GPR180, GPR39, GRAMD2A, GRAMD2B, GREM1, GRHL1, GRHL2, GSK3B, GSTO1, GSTO2, GTF3C5, GTPBP1, GTSE1, GYS1, H1-2, H1-4, H2AC1, H2AC25, H2AC7, H2BC12, H2BC18, H2BC21, H2BC26, H2BC5, H2BW1, H2BW2, H3-3B, H3-5, H3C6, HADH, HAGH, HAUS3, HBP1, HDAC1, HELB, HEMK1, HERPUD1, HES4, HESX1, HEXIM2, HEY1, HEY2, HGS, HIBADH, HIF1A, HINT2, HIP1, HIPK2, HJURP, HLX, HMBS, HMG20B, HMGCR, HMGN5, HMMR, HMX1, HNRNPA0, HNRNPDL, HNRNPK, HNRNPL, HNRNPR, HNRNPUL1, HNRNPUL2, HOMEZ, HOXA1, HOXB9, HS3ST3B1, HSCB, HSD17B12, HSD17B14, HSD17B7, HSD17B8, HSP90B1, HSPA1A, HSPA1B, HSPA1L, HSPA4L, HSPA5, HSPB6, HYI, HYKK, HYLS1, HYOU1, IARS1, IBA57, ICAM5, ID2, IDH3A, IDH3G, IER5, IER5L, IFFO1, IFI27L2, IFRD1, IFT122, IFT27, IL1RAP, IL20RA, IL6ST, ILF2, IMP4, ING1, INSM2, INTS3, INTS7, IP6K1, IPO5, IRAK3, ISL1, ISL2, ITSN1, IVD, JPT1, JPT2, JUNB, KANSL1, KAT6B, KAT7, KATNB1, KBTBD8, KCNA1, KCNA7, KCNC3, KCNJ10, KCNK1, KCNN3, KCNT2, KCTD9, KDM3A, KDM4A, KDM5B, KGD4, KHDRBS2, KHK, KHSRP, KIF18A, KIF20A, KIF23, KIF24, KIF2C, KIF4A, KIF5B, KIFC1, KLF13, KLF6, KLF7, KLF9, KLHDC10, KLHL24, KLHL29, KLHL3, KLHL42, KMT2E, KMT5A, KMT5C, KPNA2, KPNB1, LAD1, LAMP2, LANCL1, LAPTM4A, LCA5, LCLAT1, LCMT1, LENG1, LFNG, LIAS, LIN52, LLGL2, LMAN1, LMX1B, LRATD1, LRCH4, LRIF1, LRIG1, LRP10, LRRC14, LRRC20, LRRC74B, LRRFIP1, LSM14B, LSM6, LTBP4, LTV1, LYPD4, LYPD6, LYRM2, LYRM7, LYSET, M6PR, MACIR, MACROD1, MAEA, MAEL, MAF1, MAFB, MAGEE2, MAML1, MAN1A1, MAN1C1, MANF, MAP3K12, MAP3K3, MAPK9, MARCKS, MAT2B, MATCAP1, MAZ, MBD4, MBIP, MBNL2, MBTD1, MCCC1, MCCC2, MCEE, MCL1, MCM3, MCM5, MCM6, MED13L, MED19, MED21, MED29, MED7, MEGF9, MEIOC, METTL15, MEX3C, MFSD12, MICAL2, MIDN, MIER3, MIIP, MINK1, MIP, MIPOL1, MIS12, MITF, MKI67, MLEC, MLH1, MLIP, MLLT1, MLYCD, MNMIP1, MOB1A, MOCS1, MON1B, MON2, MORC2, MORN2, MOSPD3, MOV10L1, MPC1, MPHOSPH10, MPHOSPH6, MPHOSPH9, MPND, MPP7, MPRIP, MPZL1, MROH1, MRPL32, MRPL37, MRPL41, MRPL51, MRPS17, MRPS18B, MRPS30, MSH2, MSRB1, MTCP1, MTFMT, MTFP1, MTFR1, MTHFD2, MTMR4, MTOR, MTR, MTRR, MUTYH, MVD, MXD1, MXD4, MYBL1, MYH10, MYO1E, MYOCD, MYRIP, MZT1, NAA11, NABP1, NACAD, NADK2, NAGLU, NAIF1, NANOS1, NAP1L4, NAPA, NARF, NAV2, NBEAL1, NCAPD2, NCAPG, NCOA2, NDUFA11, NEK2, NETO2, NEUROG2, NFATC2IP, NFKBIB, NFYA, NFYC, NHERF1, NIM1K, NKX3-1, NLRP9, NME9, NNAT, NOL4, NOP56, NPR1, NPTN, NPTX2, NR1D1, NR2C2, NR3C2, NRDC, NRG3, NRGN, NSD1, NSD3, NSDHL, NSMCE1, NUBP2, NUCKS1, NUCLEOLIN, NUDC, NUDT19, NUDT5, NUFIP1, NUMB, NUP210L, NUP37, NUP88, NUP98, NXT1, OARD1, OAZ1, ODAD3, ODF2, ODF2L, OFD1, OGG1, OIP5, ONECUT1, OPRK1, OR8B12, ORC3, ORC4, ORMDL1, ORMDL2, OSBP, OSCP1, OSTC, OSTF1, OTUD5, OTUD6A, P2RX5, P2RX6, P3R3URF-PIK3R3, P4HB, PABIR2, PACRGL, PACS2, PAF1, PAIP2B, PAK4, PALB2, PALS1, PAN2, PANK1, PARD6B, PARM1, PARPBP, PARS2, PARVB, PAX5, PAX6, PBX3, PC, PCBP3, PCCA, PCCB, PCDH10, PCDH18, PCDH19, PCDH9, PCDHGC3, PCF11, PCNA, PCNT, PCP4, PCSK4, PDCD11, PDE2A, PDE9A, PDIA3, PDIA4, PDIA6, PDIK1L, PDP1, PDZD11, PEDS1, PEF1, PEG3, PER3, PET100, PEX12, PEX2, PEX7, PFDN6, PGAP2, PGP, PHB1, PHKG2, PHOSPHO1, PHTF2, PI4K2A, PIAS1, PIF1, PIGA, PIGF, PIH1D1, PIK3C2A, PIK3CB, PIK3R3, PIM3, PIMREG, PIN4, PIP5K1A, PITPNM1, PITX2, PITX3, PIWIL2, PKD2L1, PKP4, PLCD4, PLCXD2, PLD5, PLEKHA8, PLEKHD1, PLEKHF2, PLEKHH2, PLEKHH3, PLK1, PLPBP, PLPP1, PMS1, PNKP, PNPLA7, PNPO, PNRC2, POC5, POGLUT2, POLD2, POLD4, POLE, POLG, POLN, POLR1H, POLR3H, POMT2, POU3F3, POU3F4, PPARD, PPFIA3, PPFIBP2, PPIB, PPIP5K1, PPM1D, PPM1L, PPP1R10, PPP1R35, PPP2R1A, PPP2R5A, PPP2R5D, PPP2R5E, PPP3CA, PPP4C, PPP6R3, PPWD1, PQBP1, PRADC1, PRDM11, PRKACA, PRKCSH, PRMT5, PROSER3, PRP4K, PRPF40A, PRPF40B, PRPS1, PRR11, PRRC2A, PSKH1, PSMA2, PSMA5, PSMC3IP, PSME3IP1, PSRC1, PSTK, PTCH1, PTN, PTP4A1, PTPN1, PTPN18, PTPRA, PTPRS, PUM2, PWWP2A, PXMP2, PYCR1, QPCTL, QRICH1, QTRT2, RAB1A, RAB36, RAB39A, RAB40B, RAB40C, RAB5B, RAB6A, RAB8A, RABGAP1, RAD54B, RALGAPA2, RAP2A, RAP2B, RAPGEF5, RARS2, RASA3, RASSF1, RASSF4, RASSF7, RAVER1, RBBP4, RBM14, RBM15, RBM23, RBM24, RBM4, RBM42, RBM4B, RBM5, RBM8A, RBPMS2, RCN2, RCN3, RDH11, RDH14, REEP6, RFWD3, RFX5, RFX7, RGS9BP, RHEB, RHEBL1, RHPN1, RILPL2, RIMKLA, RIMS2, RIMS4, RITA1, RMI2, RMND5A, RNF216, RNF40, RNF41, RNF6, RNF7, RNFT2, RNPC3, ROGDI, RP2, RPA3, RPAIN, RPL13, RPL14, RPL18A, RPLP0, RPLP2, RPN1, RPP25, RPS11, RPS6KA2, RPS6KA5, RPUSD1, RPUSD2, RPUSD3, RRAGC, RRN3, RSBN1L, RSPRY1, RSRP1, RSU1, RTRAF, RUFY1, RUMY1, RUMY2, RUMY3, RUMY4, RUNDC3A, RUNDC3B, RUVBL2, RWDD4, SAC3D1, SACK1D, SAMD4B, SAP130, SAPCD2, SAT1, SAXO6, SBDS, SCAI, SCD, SCFD2, SCIN, SCLY, SCUBE1, SDF2L1, SEC11A, SEC22A, SEC23B, SEL1L, SELENOI, SELENOK, SELENOS, SERBP1, SESN3, SETD3, SETX, SEZ6L2, SF1, SFRP4, SH3BGR, SHARPIN, SHC3, SHPK, SIAH2, SIGMAR1, SIK2, SIM1, SIRT2, SIX5, SIX6, SKA2, SLBP, SLC11A2, SLC13A4, SLC16A10, SLC16A13, SLC19A2, SLC1A4, SLC1A5, SLC25A1, SLC25A13, SLC25A23, SLC25A25, SLC25A27, SLC25A28, SLC25A29, SLC25A35, SLC25A37, SLC25A44, SLC26A6, SLC2A1, SLC2A6, SLC2A8, SLC30A5, SLC30A6, SLC33A1, SLC35G2, SLC39A1, SLC41A1, SLC43A2, SLC4A8, SLCO4A1, SLCO5A1, SMAD2, SMAD6, SMDT1, SMG8, SMG9, SMIM32, SMYD4, SNAI3, SNAP23, SND1, SNRNP40, SNRPA1, SNRPF, SNUPN, SNX1, SON, SORBS1, SOX14, SOX30, SP1, SP2, SPAG7, SPATA24, SPHK2, SPIDR, SPNS2, SPOCD1, SPOUT1, SPRING1, SPSB3, SPTB, SPTSSA, SQLE, SREBF1, SRF, SRGAP2, SRGAP2B, SRGAP2C, SRPRA, SRSF3, SRSF6, SSB, SSBP3, SSR3, SSR4, ST3GAL5, STARD7, STIP1, STK16, STK35, STOML2, STON2, STPG1, STRA8, STT3A, STT3B, STX5, STX6, STXBP5, STXBP5L, SUCO, SUMO4, SUN1, SUN2, SUPT4H1, SVIP, SYCP3, SYNGAP1, SYNGR4, SYNM, SYNPR, SYT17, SYVN1, TADA2B, TAF1C, TAF8, TAFA4, TAGLN3, TARBP2, TASOR2, TBC1D10A, TBC1D10B, TBC1D17, TBX18, TBXT, TCEA1, TCERG1, TCTN3, TDRD3, TDRD9, TECR, TEF, TEKT3, TEKT5, TENT5B, TERB2, TERF1, TESK1, TESK2, TEX101, TEX2, TEX264, TFCP2, TFE3, THAP1, THAP8, THAP9, THG1L, TIGAR, TIGD3, TIMM17A, TIMM17B, TK2, TLE1, TLE6, TLK2, TLL2, TM2D2, TMEM143, TMEM170B, TMEM184C, TMEM192, TMEM218, TMEM232, TMEM245, TMEM256, TMEM60, TMEM67, TMEM97, TMTC4, TMX2, TNFAIP6, TNKS, TNPO1, TOB1, TOM1L2, TOMM40, TOMM40L, TOP2A, TOX3, TP53INP2, TPGS2, TPRA1, TPX2, TRADD, TRAFD1, TRANK1, TRAPPC11, TRAPPC2B, TRAPPC6A, TREM2, TRIM42, TRIM43, TRIM43B, TRIM45, TRIM59, TRIM68, TRIP11, TRMT6, TROAP, TSLIG1, TSLIG2, TSPAN5, TSSK1B, TTC9C, TTK, TUBA3D, TUBB4B, TULP3, TXLNA, TXNDC9, TXNL1, TXNL4B, TYK2, TYSND1, TYW1, TYW1B, UACA, UBAC1, UBALD2, UBB, UBE2S, UBE2T, UBE4B, UBFD1, UBR5, UBXN11, UFD1, UHRF1, ULK1, UNC13B, UPRT, USB1, USF3, USP1, USP16, USP32, USP33, USP39, USP6, UTP18, UXT, VBP1, VCAN, VCP, VEZT, VMA22, VMAC, VPS53, VPS9D1, WARS1, WASF2, WASHC3, WBP1, WBP2NL, WDPCP, WDR1, WDR19, WDR25, WDR46, WDTC1, WFS1, WHR1, WNK1, WNT2B, XAB2, XBP1, XPO6, XRCC3, XRCC4, YAF2, YBX1, YBX2, YIF1B, YJU2, YPEL2, YWHAQ, ZBED5, ZBTB21, ZBTB5, ZBTB7A, ZBTB9, ZCCHC17, ZCCHC9, ZDHHC16, ZDHHC24, ZFAND4, ZFP3, ZFP91, ZFYVE21, ZIC3, ZIC5, ZKSCAN8, ZMAT2, ZMYND8, ZNF143, ZNF213, ZNF276, ZNF277, ZNF280B, ZNF281, ZNF287, ZNF367, ZNF436, ZNF444, ZNF516, ZNF574, ZNF687, ZNF689, ZNF711, ZNF738, ZNF768, ZNF771, ZNF777, ZNF8, ZNF821, ZNF830, ZNRF2, ZRANB1, ZSCAN2, ZSWIM1, ZSWIM3, ZSWIM4

Column: 41467_2020_18508_MOESM11_ESM.xlsx-8cell_CTCF-Unnamed_1
Caption: they translocate into the nucleus at the early 1-cell stage in mice39 and the 4-to-**8**  Supplementary Data 8
Genes (1197): AAAS, AADACL3, AARS2, ABCA4, ABCC10, ABCD3, ABCF1, ABCF3, ABHD1, ABHD8, ABI1, ABL1, ABLIM3, ABR, ABTB3, ACACA, ACACB, ACBD3, ACBD4, ACOT12, ACOX3, ACP2, ACSS1, ACTRT1, ADAM15, ADAMTS17, ADAMTSL3, ADCY4, ADGB, ADGRL2, ADIPOR1, ADNP, ADRA1A, AFAP1L1, AFMID, AGFG1, AHCYL2, AHNAK, AHSA1, AIDA, AIMP2, AKAP11, AKAP12, AKTIP, ALAD, ALDH6A1, ALG5, ALKBH2, ALOX12, AMD1, ANAPC2, ANKRD13B, ANKRD46, ANKRD50, ANKRD52, ANXA7, AP4B1, AP4M1, AP5B1, APBA1, APBB2, APC2, APH1A, APIP, APLP2, APOO, APRT, AQR, ARF1, ARF5, ARF6, ARHGAP22, ARHGAP39, ARHGEF17, ARHGEF38, ARL1, ARL2, ARL4A, ARL8B, ARMC5, ARMH4, ARPC2, ARPC3, ARRDC3, ARTN, ASB6, ASCL1, ASCL4, ASF1B, ASTL, ATF1, ATG16L2, ATG2A, ATIC, ATL1, ATOSA, ATOSB, ATP2C1, ATP6V0D1, ATP6V0E1, ATP6V1G2, ATP8B3, ATP9B, AXDND1, B3GALT4, B3GLCT, B4GALNT1, B4GALT1, B4GALT6, B4GALT7, BAIAP2L1, BAK1, BANP, BASP1, BCAS2, BCDIN3D, BCL11A, BCL2L1, BCL7A, BCL7C, BET1L, BEX2, BHLHE23, BICC1, BICDL2, BIRC6, BMP1, BMPER, BOD1L1, BOLA3, BORCS5, BROX, BTC, BYSL, BZW1, C19orf85, C2CD4D, C2CD5, CA2, CABLES2, CABYR, CACHD1, CACNA1H, CAD, CALB2, CALM2, CALU, CAMK1, CAPN1, CAPN5, CASK, CASZ1, CCDC102A, CCDC12, CCDC124, CCDC126, CCDC142, CCDC183, CCDC3, CCDC42, CCDC59, CCDC78, CCDC83, CCDC91, CCNE2, CD151, CD164, CD244, CD47, CDC34, CDC37, CDC42BPG, CDC42SE1, CDC50B, CDC6, CDH24, CDK19, CDK6, CDK9, CDKAL1, CDS1, CEACAM1, CELSR3, CEMIP2, CENPN, CENPS, CEP120, CEPT1, CETN2, CFAP184, CFAP20, CFAP210, CFAP251, CFL1, CHCHD4, CHD1L, CHMP4A, CHMP6, CHORDC1, CHRNB1, CHRNE, CHST13, CHST7, CHSY3, CHTOP, CIAO2A, CIB2, CIC, CISH, CLDN10, CLEC19A, CLINT1, CLIP1, CLN8, CLUL1, CMC2, CMTM4, CMTM8, CNIH1, CNIH3, CNNM3, CNOT6L, CNOT9, CNTFR, CNTN2, CNTRL, CNTROB, COG7, COL27A1, COPS7B, COQ10B, COQ2, CORO2B, COX14, COX15, COX6A2, CPNE8, CPSF1, CPSF6, CPTP, CRHR1, CRISP2, CRYBA2, CRYBB2, CRYBG1, CRYBG2, CSF3, CSK, CSRNP1, CTBS, CTDP1, CTDSPL2, CTF1, CTSF, CUX1, CWF19L1, CYB561D1, CYP7B1, CYRIB, DACT3, DCAF17, DCLRE1B, DCTN1, DDX41, DDX59, DEAF1, DEFB123, DELE1, DGKA, DGKZ, DHPS, DHX30, DHX32, DHX37, DHX8, DIO3, DIP2C, DKK1, DMXL1, DNAAF2, DNAH7, DNAH8, DNASE2, DND1, DNM2, DNPH1, DOT1L, DPY19L1, DRAM2, DRC8, DSEL, DTNB, DTWD1, DUSP10, DYNC1LI2, DYRK3, ECHDC2, EDN1, EEF1E1, EFNA5, EFNB1, EFNB2, EFNB3, EFS, EGLN1, EHBP1L1, EHD3, EIF3L, ELAC2, ELMO1, ELN, ELOB, ELOVL2, ELOVL7, ELP4, EMC6, ENOX2, ENPP4, ENTREP3, EPAS1, EPB41L4A, EPC1, EPHA5, EPHB3, ERLIN2, ERMP1, ERRFI1, ESAM, ESPL1, ESS2, ESYT1, ESYT3, ETV3L, EXOG, EXOSC2, EXOSC6, EXOSC8, EXT1, EXT2, EZR, FABP5, FAF2, FAIM, FAM124A, FAM135B, FAM171A2, FAM199X, FAM241B, FAM3C, FAM78B, FANK1, FAR1, FAT4, FBXL19, FBXO11, FBXO22, FBXO30, FBXO34, FBXO36, FBXO4, FBXO7, FBXW12, FCHSD1, FERMT3, FEZ1, FGD6, FGF1, FGF13, FGFBP3, FGFR4, FHIP1A, FHIP2A, FHOD1, FHOD3, FIG4, FIS1, FITM2, FKBP10, FLNB, FLVCR2, FMNL1, FMO4, FNTB, FOCAD, FOXA1, FOXD2, FOXRED1, FOXS1, FRA10AC1, FRMD5, FRS3, FUT4, FXN, FYTTD1, G3BP1, GADD45B, GADD45G, GALR1, GALR3, GANAB, GANC, GCG, GCNT3, GCSH, GDF5, GDF9, GGH, GGT6, GHR, GINM1, GINS4, GIT1, GLIS2, GLRX2, GLTP, GM2A, GMIP, GOLGA2, GOLGA5, GOLPH3L, GORASP1, GORASP2, GOSR1, GP5, GPAM, GPBP1, GPR135, GRAMD1B, GSAP, GSTK1, GTF2IRD1, GTPBP4, GUCA2B, GYS1, H2BC21, HAGHL, HAO2, HARS1, HARS2, HBQ1, HCK, HDAC10, HDAC11, HDHD5, HERPUD2, HES1, HHAT, HHIP, HIC1, HIGD2A, HINT3, HMCN1, HMGA2, HMGN4, HNRNPH1, HNRNPH3, HNRNPLL, HNRNPUL1, HNRNPUL2, HOXA10, HOXC10, HOXD12, HPS3, HS6ST3, HSPA2, HYI, ID1, IDH1, IDH2, IER2, IFIH1, IFNLR1, IFT52, IFT88, IGBP1, IGSF1, IGSF21, IGSF9, IKBIP, IL17RB, IL1RAP, IL33R, IMMP1L, IMP4, IMPA1, INSM2, INSRR, INTS11, IRF9, IRX1, ISCA1, ISCU, ITGA9, ITGBL1, ITPK1, IZUMO4, KANSL3, KAT6B, KATNBL1, KCNA3, KCNAB3, KCNB1, KCND2, KCNH4, KCNIP1, KCNIP3, KCNK12, KCNK13, KCNMB3, KCTD5, KGD4, KHDRBS2, KHSRP, KIF13A, KIF22, KIFC1, KIFC2, KLC3, KLF14, KLF16, KLF2, KLHL23, KMT5C, KPNA3, KPNA7, KRTCAP3, LACTBL1, LARP1, LARS2, LAT2, LEMD3, LENG8, LGI4, LIFR, LIMK2, LIMS2, LIN52, LINGO1, LIPA, LIPJ, LMAN1, LMO1, LMTK2, LPAR3, LPGAT1, LPIN2, LPIN3, LRCH1, LRIG2, LRIT2, LRP10, LRRC7, LSG1, LSM7, LSR, LTBP1, LTBP4, LUC7L3, LZIC, LZTR1, M6PR, MACF1, MAD2L2, MAEA, MAP1A, MAP3K15, MAP3K21, MAPK1, MAPK8, MAPKAPK3, MAPKBP1, MARCHF11, MARK3, MARS1, MARVELD3, MAST3, MAT2B, MATCAP1, MB, MBTD1, MC1R, MCFD2, MCM7, MDK, MDM2, MDP1, MEAF6, MED20, MED4, MEGF10, MEIOB, MEST, METTL25, METTL27, METTL8, MFRP, MICU3, MLLT11, MLNR, MMAA, MMP13, MMS19, MOB3A, MOSMO, MPST, MROH1, MROH2A, MRPL11, MRPL17, MRPL34, MRPL38, MRPL39, MRPS12, MRPS33, MRPS9, MSANTD3, MSL3, MTARC1, MTFMT, MTHFD1L, MTMR9, MTX1, MUC1, MUS81, MUTYH, MVB12A, MXI1, MYCBP, MYCL, MYCN, MYH11, MYL4, MYL9, MYO10, MYO1D, MYO5B, MYOF, MYORG, MYOZ3, NAA11, NAA20, NAB1, NADSYN1, NALF2, NAMPT, NARS1, NASP, NCAPG, NCK1, NCKAP1, NCKIPSD, NCOR1, NDUFA10, NDUFA6, NDUFA7, NDUFB4, NECAB3, NECTIN2, NEDD4, NEFH, NEIL2, NEIL3, NEO1, NES, NEUROG1, NFATC3, NFKB2, NFKBIL1, NFU1, NFYA, NFYC, NHEJ1, NHERF1, NIPBL, NLE1, NME6, NMNAT1, NOL12, NOP16, NOP53, NOSIP, NPC1, NPY1R, NQO2, NR1H3, NR2C2AP, NR3C1, NR6A1, NRAP, NRARP, NSDHL, NSFL1C, NT5C1A, NT5E, NTN4, NTRK1, NUB1, NUCKS1, NUDT17, NUP160, NXN, NXNL2, NYAP1, OARD1, OAT, OCRL, ODAD1, OLFML3, OLR1, OR4D9, OR51B4, OR8U1, OSGIN1, OXTR, P3H4, PACS2, PAFAH1B1, PAGR1, PAH, PAICS, PAPOLG, PAPSS1, PARM1, PCARE, PCBP2, PCDHA3, PCDHAC2, PCGF3, PCIF1, PCP4, PCSK7, PCTP, PDE2A, PDE4A, PDGFC, PDGFD, PDHX, PDPR, PDS5A, PDSS1, PDZD9, PEAR1, PEG3, PENK, PEX14, PEX26, PFKFB3, PGM1, PHC3, PHKG1, PHOSPHO2, PHTF1, PIGL, PIGO, PIGT, PIGZ, PIK3CA, PIK3R5, PILRA, PIM2, PIN1, PIP4K2C, PKIA, PKN3, PKP1, PLA2G15, PLA2G7, PLCD3, PLCG1, PLEKHG2, PLEKHG5, PLK2, PLPP1, PLPP3, PLPP5, PLXDC2, PLXNB3, PMPCA, PMS2, PNMA8A, POC1B, POLDIP3, POLR2F, POLR2J, POLR3A, PPAT, PPFIA4, PPIG, PPIP5K1, PPM1J, PPP1R12A, PPP1R37, PPP1R7, PPP4R3B, PRAF2, PRDM14, PRDM6, PRIM2, PRKAG2, PRKCA, PRR7, PRSS35, PSMB9, PSMC3IP, PSMC6, PSMD6, PSME1, PSME2, PSTPIP2, PTMA, PTPRU, PXN, PYM1, QPCTL, QTRT1, RAB14, RAB26, RAB27A, RAB3A, RAB3IP, RAB8A, RABGGTA, RAC3, RAD52, RADIL, RALY, RANBP9, RAP1A, RAP2C, RAPGEF2, RARB, RARS1, RASD1, RASGRP1, RASSF3, RBBP7, RBBP8, RBM17, RBPJL, RBPMS, RBX1, RCAN1, RCAN3, RCC1L, RDM1, REC114, RELB, RESF1, REX1BD, REXO1, RFC4, RFFL, RFLNB, RFX5, RFX7, RHEB, RHOBTB1, RHOF, RHOQ, RHOV, RIC8A, RICTOR, RIOX2, RIPPLY2, RMI1, RMND5B, RNASEH1, RNF14, RNF146, RNF214, RNF215, RNF26, RNF43, RNF7, RNLS, RNPEP, ROR2, RP9, RPIA, RPL11, RPL35, RPL36A, RPL39, RPLP0, RPLP2, RPP14, RPS17, RPS24, RPS28, RPUSD4, RSAD1, RSBN1L, RTL9, RTN1, RTN4R, RUBCN, RUFY4, RUSC2, RUVBL1, RUVBL2, RWDD3, SAAL1, SALL1, SAMD4A, SAMD4B, SAMD8, SAP30, SARS2, SART3, SASH1, SATB2, SAXO1, SBF1, SCAF11, SCAF8, SCARA5, SCYL2, SDHB, SELENOM, SEMA4F, SENP7, SERPINA6, SERTAD1, SERTAD4, SESN3, SETD1A, SETD7, SETX, SFMBT1, SFT2D3, SGK1, SH2D4B, SH3BP4, SH3GL1, SH3GLB1, SHISA3, SHKBP1, SIRAL1, SIX5, SKA1, SKOR2, SLC12A9, SLC14A1, SLC22A3, SLC22A5, SLC25A33, SLC25A38, SLC25A5, SLC27A4, SLC27A6, SLC2A13, SLC2A4, SLC35B2, SLC35H1, SLC36A1, SLC39A7, SLC41A3, SLC4A4, SLC4A9, SLC5A5, SLC75A1, SLC7A6, SLC7A7, SLC9A5, SLC9A7, SMC3, SMC5, SMCO1, SMCP, SMG8, SMIM32, SMIM5, SMOC1, SNRNP27, SNRNP40, SNRPD2, SNTB2, SNX10, SNX15, SNX19, SNX29, SORCS2, SORD, SOX6, SP1, SPATA18, SPEF2, SPIDR, SPMAP2L, SPOCK1, SPON1, SPOPL, SPOUT1, SPPL2B, SPRY4, SRD5A3, SRGAP1, SRPRA, SRSF9, SSH2, SSNA1, SSU72, SSX5, STARD3, STAT6, STAU2, STEAP1, STIP1, STK17A, STK24, STK33, STK39, STMN2, STOX1, STRN, STT3B, STX10, STX2, STXBP3, SV2C, SYBU, SYNGR2, SYT2, SYT7, TAB1, TADA2B, TAF1B, TAF3, TAF5, TAF6L, TAFA5, TAP1, TAP2, TARS3, TAT, TAX1BP3, TBC1D2, TBC1D4, TBC1D7, TBL3, TBX20, TCAF1, TCF25, TCHP, TDRD9, TERF2IP, TFAP2B, TFEB, TGIF2, THAP12, THBS1, THUMPD3, TIMM22, TINAG, TIPARP, TIPE2, TIPRL, TK1, TLCD3B, TMCC1, TMEM102, TMEM134, TMEM141, TMEM161A, TMEM165, TMEM170A, TMEM216, TMEM248, TMEM270, TMEM43, TMEM51, TMEM53, TMEM80, TMEM87A, TMPO, TMTC2, TNPO3, TOM1, TOMM20L, TOMM5, TOMM6, TONSL, TOR2A, TPBG, TPM1, TPM3, TPPP3, TRABD2B, TRANK1, TRAPPC3, TRAPPC5, TRIM21, TRIM28, TRIM34, TRIP11, TRIQK, TRMO, TRMT6, TRNT1, TRPC6, TRRAP, TSC22D2, TSC22D4, TSLIG3C, TSPAN12, TSSC4, TST, TSTD3P, TTC9C, TUFM, TWIST2, TXNDC9, UBA1, UBA6, UBALD1, UBE2D3, UBE2K, UBE2Q1, UBE2QL1, UBE2R2, UBE2V1, UBE3C, UBP1, UBTD1, UBTF, UBXN11, UGCG, UNC13B, UNC5CL, UQCR11, UQCRC1, UQCRQ, URGCP, UROC1, USP2, USP20, USP27X, USP32, USP37, UTP18, VAMP4, VAV3, VEZT, VIPAS39, VKORC1L1, VMA22, VPS36, VPS37D, VPS4A, VSTM2L, VWA7, VWC2L, WARS1, WDFY2, WDR1, WDR25, WDR41, WDR82, WDR87, WHAMM, WNK2, WNT1, WNT7B, XRN1, XXYLT1, XYLB, YJU2, YPEL2, ZC2HC1A, ZCCHC17, ZDHHC14, ZFP69, ZFTRAF1, ZFX, ZFYVE9, ZKSCAN1, ZMYM4, ZNF182, ZNF23, ZNF304, ZNF335, ZNF341, ZNF385A, ZNF446, ZNF592, ZNF593, ZNF598, ZNF667, ZNF687, ZNF746, ZNF79, ZNRF2, ZPBP, ZPR1, ZSCAN20, ZSWIM6, ZZZ3
